Paper: PMC10659497
Source: Rummagene, which extracts columns of genes from supplementary tables. Genes are given as human symbols even where the study used another organism, and not in the table's order.

Column: media-3.xlsx-GTEx_all_tissues-Unnamed_2
Caption: located within the MHC region tended to impact multiple HLA genes in multiple tissues (**Supplementary Table 3**)
Genes (7): FTO, HLA-DQA1, HLA-DQA2, HLA-DQB1, HLA-DRB1, HLA-DRB5, TCF7L2
